Source: Rummagene, which extracts columns of genes from supplementary tables. Genes are given as human symbols even where the study used another organism, and not in the table's order.

Genes (19): AP3S2, CHI3L2, CPNE1, CSTB, DDX17, EGR2, EIF5A, ERAP2, HLA-DPB1, HLA-DQB1, HSD17B12, PARP4, PEX6, PSMG1, PSPH, RPL31, RRP7A, TM7SF3, ZP3
Column: 1753-6561-1-S1-S145.nxml--Gene
Caption: Following Efron [4], we estimated the empirical null to be N(0.**2**)  Expression phenotypes with significant linkage signalsZP3LRAPLOC388796HLA-DQB1RPL31HSD17B12CHI3L2EIF5ACSTBTM7SF3CGI-96HLA-DPB1DDX17EGR2DSCR2PEX6TGB1BP1PSPHPARP4AP3S2TGIFCPNE1

Paper: PMC2367613
